Source: Rummagene, which extracts columns of genes from supplementary tables. Genes are given as human symbols even where the study used another organism, and not in the table's order.

Genes (6): IL5, IL10, CD4, IL4, IL2, MLC1
Column: 1471-2334-12-102.nxml--Correlation_Coefficient
Caption: factors concerned, included CD4+ T lymphocyte count, HIV viral load, concentration of Th1 and Th**2**  Correlation between the concentration of Th1/Th2 cytokines, CD4+ T lymphocyte count, virus load and Th1/Th2 cytokine ratioCD4VLIFN-γTNF-αIL-2Th1cytokinesIL-10IL-5IL-4Th2cytokines

Paper: PMC3353863
